Gene lists read by software from the paper's tables and supplementary files (Rummagene). Names were converted to human gene symbols, whatever the organism studied; row order is not kept.

Genes (18): CCL2, CCL7, CYP1B1, EGR1, EGR2, FUCA1, GPR68, IL10, ITGB8, LY6K, NEU4, PEX11A, PTGFRN, RASAL1, RGL1, SERPINB2, THBD, THBS1
Column: ijms-23-12946.nxml--Gene
Caption: that affect gene expression were modulated with RES, LEC50 and LPS are listed in **Table 5**  Transcription factor genes modulated by different treatments *HDAC9PARP12NOTCH3-NFKBIAKLF5NCOA7GADD45AEGR1TRIM25TRIM5TBX3-EHFPMLETS2E2F7MAFFIRF7OLIG2-

Genes (26): CCL2, CCL7, CCL8, CMPK2, CSF2, CXCL11, CYP1B1, DAGLA, EDN1, EGR2, EIF2AK2, GGT5, HELZ2, IFNG, IL10, IL19, LAMA2, MX1, NEU4, OAS2, OAS3, RGL1, RSAD2, SIGLEC1, THBS1, USP18
Column: ijms-23-12946.nxml--Gene_Name

Genes (29): CD40, CD80, CTLA4, CXCL10, CXCL8, F2RL1, HLA-DQB1, IFNB1, IFNG, IL12A, IL12B, IL1B, IL1R1, IL27, IL36RN, IL6, INSM1, INSR, IRF7, LDLR, MYD88, NCOA7, NLRP3, PTGER3, RIPK1, SIGLEC1, STAT1, TGFB2, TLR7
Column: ijms-23-12946.nxml--Symbol

Paper: PMC9659230
